Paper: PMC8575900 (part 1 of 3)
Gene lists read by software from the paper's tables and supplementary files (Rummagene). Names were converted to human gene symbols, whatever the organism studied; row order is not kept.

Column: 41467_2021_26787_MOESM6_ESM.xlsx-Deconvolute_Screen_Hits-Unnamed_1
Caption: tested for their ability to alter DiI-LDL uptake (Supplementary Fig. 2a–d and Supplementary Data **3**)  Dataset 3
Genes (228): ABCC1, ABHD15, ACKR5, ADCK1, ADH7, ADHFE1, ADIPOQ, AGER, AGO1, AGTR2, AIP, AKR1C1, ANG, ANKRD10, ARHGAP17, ARHGEF10L, ARHGEF7, ATP6V1G2, B3GNT7, BBOX1, CACNA1I, CALCRL, CASP1, CCDC54, CCDC85B, CD2AP, CD36, CDK5RAP3, CDKAL1, CDKN1C, CEACAM19, CHRM3, CHRNA9, CISH, CLCN5, CLYBL, CNTROB, COL26A1, COPB1, COPS3, COPS8, CPLX2, CPSF2, CST9, CTNS, CTSE, CYP27B1, CYP4A11, CYP51A1, DNAJC19, DOCK10, DRC7, DUSP6, EDNRA, EHD1, EHMT1, EIF3J, EIF4A2, ERMARD, ETV5, F5, F8, F9, FAXDC2, FCRL5, FHDC1, FHL2, FOXL1, FRMD3, GALNT2, GALNT7, GBP3, GCOM1, GLUL, GOSR1, GPAT4, GPD1, GPR50, GPR55, GSTK1, GSTM3, HAPLN4, HCRT, HERC1, HIC2, HKDC1, HLA-DMA, HLA-DQA1, HMGCL, HMGCR, HOOK3, HSD11B2, HSPA1A, HSPA1L, IFT88, IGF1, IL18, IL2, IL4, IP6K2, IRS4, KANK4, KCNE3, KCNJ5, KDM4C, KIF1B, KIR3DL1, KL, KLF6, KRT75, LIPI, LOXL2, LRP5, LRRC28, LSM12, LTO1, MAP3K1, MAP4K5, MATN3, MC3R, MED15, MFGE8, MGLL, MKS1, MMAB, MMP13, MMP2, MOAP1, MT1F, MYH6, OBP2A, ONECUT2, OR1C1, PAPOLG, PAX3, PAXX, PCDHGB3, PCSK9, PDZK1, PERP, PHF20, PIGZ, PLCB1, PLEKHO2, POR, PPFIBP2, PPP1R14A, PRKN, PRPF4, PSEN2, PSMC4, PSMC5, PSMD4, PSMD7, PTGIS, RACK1, RBBP6, RBM33, RCAN3, RGS3, RIN1, RUNX1T1, SARDH, SC5D, SCN4B, SERPINA10, SERPINA5, SERPINF1, SEZ6L2, SFI1, SHANK2, SHC1, SHH, SIAE, SLC17A7, SLC23A2, SLC25A11, SLC4A5, SLC5A5, SLC6A4, SLC7A1, SLC9A1, SNUPN, SPP1, SQLE, SREBF2, SRGAP1, SSRP1, STAT6, STX12, STX3, STXBP1, SULT1A2, SUMO4, SYT1, SYTL5, TCEA2, TFPI, THADA, THAP11, THPO, TIMM13, TMEM106A, TMEM14A, TMEM178A, TMEM8B, TMPO, TNFRSF1A, TNFRSF25, TPCN1, TRAM2, TRIM47, TTF1, UBD, UFC1, ULK1, UNK, USH1C, VPS18, VPS41, WDPCP, WNK1, XKR6, YIF1A, ZBTB46, ZNF575, ZNF84, ZSWIM5

Column: 41467_2021_26787_MOESM6_ESM.xlsx-Deconvolute_Screen_Heatmap-Gene
Caption: tested for their ability to alter DiI-LDL uptake (Supplementary Fig. 2a–d and Supplementary Data **3**)  Dataset 3
Genes (220): ABCC1, ACKR5, ADCK1, ADH7, ADHFE1, ADIPOQ, AGER, AGO1, AGTR2, AIP, AKR1C1, ANG, ANKRD10, ARHGAP17, ARHGEF7, ATP6V1G2, B3GNT7, BBOX1, CACNA1I, CALCRL, CASP1, CCDC54, CCDC85B, CD2AP, CD36, CDK5RAP3, CDKAL1, CDKN1C, CEACAM19, CHRM3, CHRNA9, CISH, CLCN5, CLYBL, CNTROB, COL26A1, COPB1, COPS3, COPS8, CPLX2, CPSF2, CST9, CTNS, CTSE, CYP27B1, CYP4A11, CYP51A1, DNAJC19, DUSP6, EDNRA, EHD1, EHMT1, EIF3J, EIF4A2, ERMARD, ETV5, F5, F8, F9, FAXDC2, FCRL5, FERMT2, FHL2, FOXL1, FRMD3, GALNT2, GALNT7, GBP3, GLUL, GOSR1, GPD1, GPR50, GPR55, GSTK1, GSTM3, HAPLN4, HCRT, HERC1, HIC2, HLA-DMA, HLA-DQA1, HMGCL, HMGCR, HOOK3, HSD11B2, HSPA1A, HSPA1L, IFT88, IGF1, IL18, IL2, IL4, IP6K2, IRS4, KANK4, KCNE3, KCNJ5, KDM4C, KIF1B, KIR3DL1, KL, KLF6, KRT75, LIPI, LOXL2, LRP5, LRRC28, LTO1, MAP3K1, MAP4K5, MATN3, MC3R, MED15, MFGE8, MGLL, MMAB, MMP13, MMP2, MOAP1, MT1F, MYH6, NFKBIA, OBP2A, ONECUT2, OR1C1, PAPOLG, PAX3, PCDHAC2, PCDHGB3, PCSK9, PDZK1, PERP, PHF20, PIGZ, PLCB1, PLEKHO2, POR, PPFIBP2, PPP1R14A, PRKN, PRPF4, PSEN2, PSMC4, PSMC5, PSMD4, PSMD7, PTGIS, RACK1, RBBP6, RCAN3, RGS3, RIN1, RUFY3, RUNX1T1, SARDH, SC5D, SCN4B, SERPINA10, SERPINA5, SERPINF1, SEZ6L2, SFI1, SHANK2, SHC1, SHH, SIAE, SLC17A7, SLC23A2, SLC25A11, SLC4A5, SLC5A5, SLC6A4, SLC7A1, SLC9A1, SNUPN, SPP1, SPTSSA, SQLE, SREBF2, SRGAP1, SSRP1, STAT6, STX12, STX3, STXBP1, SULT1A2, SUMO4, SYT1, SYTL5, TCEA2, TFPI, THADA, THAP11, THPO, TIMM13, TMEM14A, TMEM8B, TMPO, TMUB1, TNFRSF1A, TNFRSF25, TPCN1, TRAM2, TRIM47, TTF1, UBD, UBOX5, UFC1, ULK1, UNK, USH1C, VPS18, VPS41, WNK1, XKR6, YIF1A, ZBTB46, ZNF575, ZNF84, ZSWIM5

Column: 41467_2021_26787_MOESM4_ESM.xlsx-siRNA_Screen_Hits-Unnamed_1
Caption: of screening and bioinformatic procedures. b Gene expression analysis in Huh7 cells cultured in **1**  Dataset 1
Genes (1055): ABCC1, ABCG1, ABCG5, ABHD17B, ABL2, ABTB2, ACER3, ACKR5, ACP2, ACSM4, ACTR5, ACVR2A, ACVRL1, ADAM29, ADAMTS18, ADAMTSL1, ADARB2, ADCK1, ADGRE2, ADGRG3, ADGRG7, ADH7, ADHFE1, ADIPOQ, AFG1L, AGER, AGO1, AGTR2, AIP, AJUBA, AKR1C1, AMD1, ANAPC4, ANAPC5, ANG, ANGPTL1, ANK1, ANKEF1, ANKRD10, ANKS6, API5, APMAP, APOBEC1, APOBEC2, ARHGAP10, ARHGAP17, ARHGAP23, ARHGEF10L, ARHGEF7, ARL6IP1, ARMCX2, ARPP19, ARRDC3, ARSL, ARX, ASB14, ASB17, ASB2, ASB7, ASF1A, ASPSCR1, ASTN2, ATAD1, ATF5, ATF7IP2, ATG5, ATP1B4, ATP23, ATP5IF1, ATP5MG, ATP6V1G2, AVIL, B3GNT7, BACE2, BACH1, BAIAP3, BBOX1, BCAR1, BCAS1, BCORL1, BCS1L, BEND3, BEX1, BIN2, BIN3, BIRC2, BPIFB3, BPTF, BRIP1, BTAF1, BTBD16, BTNL3, BTNL9, C18orf21, C1QTNF7, C1orf185, C1orf21, C3, C6orf118, C7, CACNA1I, CACNA2D1, CACNA2D2, CALB2, CALCOCO2, CALCR, CALCRL, CAMSAP3, CAPN3, CARD11, CARMIL2, CASP1, CATSPERE, CBX7, CCDC54, CCDC85B, CCK, CCL25, CCT6A, CD101, CD163, CD2AP, CD302, CD36, CD82, CD84, CDCA5, CDH13, CDK5RAP3, CDKAL1, CDKN1C, CEACAM16, CEACAM19, CEND1, CEP350, CEP85L, CERS3, CFAP45, CFP, CHAD, CHCHD7, CHI3L2, CHMP4B, CHPF, CHRM3, CHRNA9, CHST14, CHTF18, CISH, CIT, CITED1, CKAP2, CKAP4, CLCN2, CLCN5, CLDN2, CLNK, CLPS, CLYBL, CMKLR2, CMTM5, CNGB3, CNOT7, CNR1, CNTROB, COG6, COL19A1, COL24A1, COL26A1, COL8A2, COL9A1, COLEC12, COMMD7, COMMD8, COPA, COPB1, COPS3, COPS8, COPZ2, COX8A, CPB1, CPLX2, CPSF1, CPSF2, CREBBP, CRH, CRIPT, CRMP1, CRYBG2, CSE1L, CSF2RA, CSF3, CSGALNACT2, CSNK1A1, CST11, CST9, CST9L, CTDP1, CTNNBL1, CTNS, CTRC, CTSE, CUBN, CUL2, CXADR, CYB561D1, CYGB, CYP20A1, CYP27B1, CYP2F1, CYP4A11, CYP51A1, DAAM2, DACH1, DAPP1, DCTD, DCUN1D1, DDX1, DDX6, DEFB121, DEFB130A, DENND10, DERA, DEXI, DGUOK, DHDDS, DHPS, DHRS9, DHX35, DLX2, DNAH17, DNAJC19, DNAJC25, DNTTIP1, DOK4, DPP9, DPPA3, DRC11, DRC4, DUOX1, DUSP21, DUSP6, DXO, DYRK4, DYSF, E2F6, ECD, EDF1, EDNRA, EFEMP1, EFNB2, EFS, EHD1, EHF, EHMT1, EIF2S1, EIF3J, EIF4A2, ELAPOR1, ELAVL1, ELF1, ELF2, ELMO2, ELMOD3, ELOVL4, EML1, ENO2, ENTPD8, EP300, EPGN, EPHB4, ERMARD, ERP29, ERVW-1, ETNPPL, ETV5, EVI2A, EVL, EWSR1, EXOSC6, EXOSC7, EXT1, F5, F8, F9, FABP3, FABP6, FAM120AOS, FAM177A1, FAM204A, FAM217B, FAM9C, FANCF, FASTK, FAXDC2, FBLN5, FBXO8, FCMR, FCRL5, FCSK, FERMT2, FGF16, FGF2, FGF20, FHL2, FIBCD1, FIG4, FITM2, FKBP7, FLG, FLNA, FLOT1, FLRT3, FN3KRP, FNBP1, FOLR2, FOXB1, FOXE1, FOXJ1, FOXL1, FOXN2, FOXN4, FOXO4, FOXP2, FOXQ1, FRMD3, FTSJ1, FUS, FZR1, GAL3ST3, GALC, GALNT12, GALNT13, GALNT7, GBP3, GBX2, GGCT, GIPC3, GJD4, GLIS2, GLUL, GMFB, GNA12, GNAT2, GNB5, GOSR1, GPBAR1, GPC4, GPC6, GPD1, GPI, GPR12, GPR137B, GPR171, GPR180, GPR22, GPR50, GPR55, GPS1, GPX4, GSC2, GSDMA, GSDMD, GSTA3, GSTK1, GSTM3, GSTO2, GTPBP1, GUCA1B, GULP1, GZF1, H2AC14, H2BC17, H3C11, HACD2, HAPLN4, HAPSTR1, HCRT, HDDC2, HERC1, HERPUD1, HIC2, HIGD1B, HIKESHI, HLA-DMA, HLA-DQA1, HMGB1, HMGCL, HMGCR, HMGN5, HNRNPH2, HOOK3, HOXC11, HRH1, HS3ST2, HS3ST3A1, HS3ST4, HSD11B2, HSD17B6, HSFX1, HSP90AA1, HSPA13, HSPA1A, HSPA1L, HSPB2, HTR5A, HTRA1, HYCC1, ID2, IER5, IFI30, IFI6, IFITM1, IFNA4, IFNA6, IFNB1, IFT22, IFT88, IGF1, IK, IL17RB, IL18, IL2, IL3, IL36B, IL4, IL4I1, ILF2, IMPACT, INKA1, INTS15, INTU, IP6K2, IPO5, IQGAP2, IRF8, IRS4, ISG15, ITGB6, ITIH6, ITLN1, JPT2, KAT8, KCNA1, KCNE3, KCNE4, KCNH7, KCNJ5, KCNK16, KCNMA1, KCNN3, KCNN4, KCNQ3, KCTD12, KCTD15, KCTD20, KDM4C, KDM6B, KHDRBS2, KIAA1191, KIAA1210, KIF13B, KIF1B, KIR3DL1, KL, KLF6, KLHL18, KLHL40, KLHL6, KLHL7, KRT6B, KRT75, KRTAP1-5, KRTAP13-4, KRTAP2-4, KRTAP23-1, KRTAP4-1, KRTAP9-4, L1CAM, L3MBTL3, LACTB, LAMA5, LAMTOR3, LARP4B, LBR, LCE2D, LCN2, LCORL, LDHD, LDLR, LGALS1, LGALS9, LILRB2, LIPI, LMOD3, LOXL2, LPAR3, LRAT, LRBA, LRFN2, LRP5, LRRC1, LRRC19, LRRC27, LRRC28, LRRC3, LRRC41, LRRTM1, LSM11, LTO1, LY6H, LZTFL1, M6PR, MAB21L1, MAK, MAMDC2, MAP2K5, MAP3K1, MAP3K5, MAP3K9, MAP4K5, MAPK15, MAPK8IP3, MAPK9, MATCAP2, MATN3, MC3R, MCCC2, MCOLN3, MCUR1, MDFIC, MEAK7, METAP1, METTL27, MEX3B, MFAP1, MFGE8, MGAT2, MGLL, MGST2, MISP, MLLT6, MMAB, MMP13, MMP2, MOAP1, MOB3C, MORN4, MPC1, MPND, MRGPRX3, MRPL20, MRPL23, MRPL3, MS4A3, MSH3, MSH5, MT1F, MTCL2, MTG2, MTM1, MTMR9, MTNR1B, MTO1, MTPN, MUC4, MUCL3, MUSTN1, MYCBP, MYD88, MYH6, MYL1, MYL6, NAA30, NAB2, NAGK, NAMPT, NANOS2, NAXE, NBEAL1, NCAPG2, NCBP3, NCKAP1L, NCR3LG1, NDRG4, NEURL1, NFIA, NFKBIA, NFKBIE, NHSL1, NIPA2, NKX2-2, NLRP11, NLRP7, NLRP9, NME1, NME4, NOS3, NOVA1, NPAS4, NRAS, NRK, NRN1L, NTAN1, NTF3, NUP107, NUP62, NUSAP1, NXF1, OBP2A, OLFML1, OMG, ONECUT2, OPALIN, OR14C36, OR14I1, OR1C1, OR2A14, OR4A15, OR51G1, OR52A1, OR52L1, OR52N5, OR5B2, OR5B21, OR5V1, OR6B3, OR8H2, OR8S1, ORC3, OTUD7A, P3H2, PAPOLA, PAPOLG, PARL, PARS2, PASK, PATZ1, PAX3, PCDH18, PCDHA9, PCDHAC2, PCDHB10, PCDHGB3, PCDHGC4, PCGF6, PCSK9, PDYN, PDZK1, PECR, PELI2, PERP, PES1, PEX3, PFAS, PFN1, PGAM2, PGLYRP3, PHF20, PHF6, PHF7, PHLDB2, PIGS, PIGZ, PIP4K2A, PIP4P1, PITPNB, PITPNM2, PKD1L2, PKP1, PLA2G2F, PLAG1, PLCB1, PLEKHG1, PLEKHM2, PLEKHO2, PLGLB1, PMFBP1, PMS2, PNRC2, POLN, POLR2F, POLR3H, POP7, POR, POT1, POU2F1, POU5F1, PPARGC1A, PPCDC, PPFIBP2, PPIL3, PPP1R14A, PPP1R1C, PPP2R3B, PPP2R5E, PPP6R3, PPT1, PRADC1, PRDX6, PREB, PRICKLE2, PRICKLE3, PRKACB, PRKAG1, PRKN, PRM1, PRM2, PROK1, PRPF19, PRPF4, PRPH, PRPSAP2, PRRX2, PRTFDC1, PRUNE1, PSEN2, PSMC4, PSMC5, PSMD4, PSMD6, PSMD7, PSPN, PTBP3, PTCHD3, PTGIS, PTK2, PTPN3, PTPRR, PTX3, PURB, PXK, PYCR3, PYDC1, PYHIN1, PZP, RAB5C, RAC2, RACK1, RAD23B, RAD51, RAD54L, RAI14, RARRES2, RARS2, RASSF9, RBBP6, RBCK1, RBM14, RBM17, RC3H2, RCAN3, RETNLB, RFTN2, RGS12, RGS3, RGS4, RHD, RHEBL1, RIC1, RIN1, RINT1, RLBP1, RMC1, RNASEH2C, RNF144B, RNF150, RNF38, RNF8, RNPEP, RPA1, RPF2, RPL14, RPLP2, RRP7A, RRP8, RTF2, RTKN2, RTL6, RUFY1, RUFY3, RUNX1T1, RWDD2A, RWDD2B, RXFP3, RXRG, RXYLT1, S100B, SARDH, SASH3, SAXO1, SC5D, SCMH1, SCN11A, SCN3B, SCN4B, SCOC, SDF2, SDS, SELENOM, SERPINA3, SERPINA5, SERPINA7, SERPINB9, SERPINF1, SERTAD3, SESTD1, SEZ6L2, SF3A2, SFI1, SFRP2, SFRP4, SGK3, SGSM3, SH3KBP1, SHANK2, SHC1, SHCBP1, SHH, SIAE, SLC10A2, SLC12A2, SLC12A6, SLC17A7, SLC1A6, SLC23A2, SLC25A11, SLC25A26, SLC25A6, SLC35E2B, SLC35F2, SLC35F5, SLC41A3, SLC4A4, SLC4A5, SLC5A5, SLC66A3, SLC6A4, SLC7A1, SLC7A4, SLC7A9, SLC9A1, SLCO1A2, SMAD9, SMAP1, SMARCA2, SMC4, SMIM3, SNAPC1, SNRNP25, SNRPD3, SNRPG, SNUPN, SNX10, SNX13, SNX27, SOCS5, SOD1, SOX30, SOX9, SP8, SPAG16, SPATA1, SPATS2, SPEN, SPIC, SPINK1, SPMIP5, SPP1, SPRN, SPRR1B, SPTAN1, SPTSSA, SQLE, SREBF2, SRF, SRGAP1, SRP14, SRPK3, SSR4, SSRP1, SSX5, ST6GALNAC5, STAT6, STAU1, STRAP, STRN4, STX12, STX3, STXBP1, SULF2, SULT1A2, SUMO4, SURF4, SVIL, SWI5, SYNJ1, SYNPO2L, SYT1, SYT10, SYT12, SYTL5, TAF1A, TAF8, TAFA1, TAS2R40, TBATA, TBC1D8, TBCE, TBL1X, TBR1, TBX5, TCEA1, TCEA2, TCIM, TEKT3, TFB2M, TFPI, THADA, THAP1, THAP11, THG1L, THPO, THUMPD2, TIMM13, TINAGL1, TMEM138, TMEM14A, TMEM200A, TMEM237, TMEM240, TMEM270, TMEM8B, TMPO, TMUB1, TNC, TNFRSF1A, TNFRSF25, TNFSF12, TOMM70, TONSL, TOP2A, TP53INP1, TPCN1, TPM2, TPM3, TPRN, TPSG1, TPST2, TRAM2, TRAP1, TRAPPC2L, TREML2, TRIM47, TRIM68, TRMT10C, TRPV4, TRRAP, TTF1, TTF2, TUBGCP2, TXN, TXNL4A, UBA5, UBC, UBD, UBE2NL, UBOX5, UBQLN1, UBXN11, UBXN6, UGCG, UGP2, UHMK1, UIMC1, ULK1, UNC93B1, UNK, UPB1, UPP2, USH1C, USP3, USP34, USP4, USP9Y, UVRAG, VCP, VCPKMT, VDAC2, VDAC3, VENTX, VIM, VKORC1L1, VPS18, VPS41, VPS9D1, VWA7, WASF3, WDR41, WDR89, WFDC12, WFDC13, WHAMM, WNK1, WNT2, WNT7A, XKR5, XKR6, XPO1, XRCC3, XYLT1, XYLT2, YAF2, YES1, YIF1A, YWHAQ, ZBED4, ZBTB25, ZBTB41, ZBTB46, ZC3H12C, ZDHHC5, ZFP36L1, ZHX1, ZNF155, ZNF157, ZNF174, ZNF22, ZNF232, ZNF25, ZNF311, ZNF319, ZNF382, ZNF407, ZNF426, ZNF471, ZNF497, ZNF519, ZNF521, ZNF540, ZNF543, ZNF555, ZNF565, ZNF570, ZNF575, ZNF585A, ZNF613, ZNF624, ZNF7, ZNF84, ZP1, ZSCAN1, ZSCAN10, ZSCAN25, ZSWIM5

Column: 41467_2021_26787_MOESM4_ESM.xlsx-Top_250_Hits-Gene_Symbol
Caption: of screening and bioinformatic procedures. b Gene expression analysis in Huh7 cells cultured in **1**  Dataset 1
Genes (234): ABCC1, ABHD15, ACKR5, ADCK1, ADH7, ADHFE1, ADIPOQ, AGER, AGO1, AGTR2, AIP, AKR1C1, ANG, ANKRD10, ARHGAP17, ARHGEF10L, ARHGEF7, ATP6V1G2, B3GNT7, BBOX1, CACNA1I, CALCRL, CASP1, CCDC54, CCDC85B, CD2AP, CD36, CDK5RAP3, CDKAL1, CDKN1C, CEACAM19, CHRM3, CHRNA9, CISH, CLCN5, CLYBL, CNTROB, COL26A1, COPB1, COPS3, COPS8, CPLX2, CPSF2, CST9, CTNS, CTSE, CYP27B1, CYP4A11, CYP51A1, DNAJC19, DOCK10, DRC7, DUSP6, EDNRA, EHD1, EHMT1, EIF3J, EIF4A2, ERMARD, ETV5, F5, F8, F9, FAXDC2, FCRL5, FHDC1, FHL2, FOXL1, FRMD3, GALNT2, GALNT7, GBP3, GCOM1, GLUL, GOSR1, GPAT4, GPD1, GPR50, GPR55, GSTK1, GSTM3, HAPLN4, HCRT, HERC1, HIC2, HKDC1, HLA-DMA, HLA-DQA1, HMGCL, HMGCR, HOOK3, HSD11B2, HSPA1A, HSPA1L, IFT88, IGF1, IL18, IL2, IL4, IP6K2, IRS4, KANK4, KCNE3, KCNJ5, KDM4C, KIF1B, KIR3DL1, KL, KLF6, KRT75, LDLR, LIPI, LOXL2, LRP5, LRRC28, LSM12, LTO1, MAP3K1, MAP4K5, MATN3, MC3R, MED15, MFGE8, MGLL, MKS1, MMAB, MMP13, MMP2, MOAP1, MT1F, MYH6, NPC1, OBP2A, ONECUT2, OR1C1, PAPOLG, PAX3, PAXX, PCDHAC2, PCDHGB3, PCSK9, PDZK1, PERP, PHF20, PIGZ, PLCB1, PLEKHO2, POR, PPFIBP2, PPP1R14A, PRKN, PRPF4, PSEN2, PSMC4, PSMC5, PSMD4, PSMD7, PTGIS, RACK1, RBBP6, RBM33, RCAN3, RGS3, RIN1, RUNX1T1, SARDH, SC5D, SCN4B, SERPINA10, SERPINA5, SERPINF1, SEZ6L2, SFI1, SHANK2, SHC1, SHH, SIAE, SLC17A7, SLC23A2, SLC25A11, SLC4A5, SLC5A5, SLC6A4, SLC7A1, SLC9A1, SNUPN, SPP1, SPTSSA, SQLE, SREBF2, SRGAP1, SSRP1, STAT6, STX12, STX3, STXBP1, SULT1A2, SUMO4, SYT1, SYTL5, TCEA2, TFPI, THADA, THAP11, THPO, TIMM13, TMEM106A, TMEM14A, TMEM178A, TMEM8B, TMPO, TMUB1, TNFRSF1A, TNFRSF25, TPCN1, TRAM2, TRIM47, TTF1, UBD, UBOX5, UFC1, ULK1, UNK, USH1C, VPS18, VPS41, WDPCP, WNK1, XKR6, YIF1A, ZBTB46, ZNF575, ZNF84, ZSWIM5

Column: 41467_2021_26787_MOESM4_ESM.xlsx-STRING_250_Hits-node1; 41467_2021_26787_MOESM11_ESM.xlsx-Figure_2-Unnamed_1
Caption: of screening and bioinformatic procedures. b Gene expression analysis in Huh7 cells cultured in **1**  Dataset 1
Genes (89): ACKR5, ADH7, ADIPOQ, AGO1, ARHGEF7, B3GNT7, BBOX1, CALCRL, CASP1, CD2AP, CD36, CDKN1C, CISH, COPS3, COPS8, CPLX2, CPSF2, CTSE, CYP4A11, DNAJC19, EDNRA, EHD1, EHMT1, EIF4A2, ETV5, F5, F8, FAXDC2, FOXL1, GALNT2, GPAT4, GPR50, GSTK1, HCRT, HKDC1, HMGCR, IFT88, IGF1, IL18, IL2, IL4, IRS4, KCNJ5, KL, LDLR, LRP5, MAP3K1, MKS1, MMAB, MOAP1, NPC1, PAX3, PCSK9, PDZK1, PLCB1, POR, PRKN, PRPF4, PSEN2, PSMC5, PSMD4, PSMD7, RACK1, RBBP6, RUFY3, SC5D, SCN4B, SERPINF1, SHANK2, SHC1, SHH, SLC4A5, SPP1, SQLE, SREBF2, STAT6, STX12, STX3, STXBP1, SYT1, TCEA2, TFPI, THADA, THPO, TNFRSF1A, TNFRSF25, UBD, UFC1, VPS41

Column: 41467_2021_26787_MOESM4_ESM.xlsx-STRING_250_Hits-node2; 41467_2021_26787_MOESM11_ESM.xlsx-Figure_2-Unnamed_2
Caption: of screening and bioinformatic procedures. b Gene expression analysis in Huh7 cells cultured in **1**  Dataset 1
Genes (106): ABCG5, ACKR5, ADH7, ADHFE1, AGO1, AIP, AKR1C1, ARHGAP17, ARHGEF7, B3GNT7, BBOX1, CAPN3, CD36, CDK5RAP3, CDKAL1, CHRM3, CISH, CLCN5, COPS3, CPLX2, CPSF2, CYP27B1, CYP4A11, CYP51A1, DUSP6, EDNRA, EIF3J, EIF4A2, ETV5, F5, F9, FERMT2, FHL2, GALNT2, GALNT7, GOSR1, GPD1, GPR50, GSTM3, HCRT, HMGCR, HOOK3, HSPA1A, HSPA1L, IFT88, IGF1, IL18, IL2, IL4, IRS4, KCNE3, KDM4C, KRT75, LACTB, LRP5, LTO1, MAP4K5, MC3R, MED15, MMP2, MYH6, NPC1, PAPOLG, PCSK9, PLCB1, PRKN, PSEN2, PSMC4, PSMC5, PSMD4, PSMD7, PTGIS, RGS3, SC5D, SCN4B, SERPINA10, SERPINF1, SHANK2, SHC1, SHH, SIAE, SLC17A7, SLC9A1, SPP1, SQLE, SREBF2, SRGAP1, SSRP1, STAT6, STX3, STXBP1, SUMO4, SYT1, TFPI, THAP11, THPO, TIMM13, TNFRSF1A, TRIM47, TTF1, UBD, UBOX5, UNK, VPS18, VPS41, WDPCP

Column: 41467_2021_26787_MOESM4_ESM.xlsx-string_GO_0008202-node1; 41467_2021_26787_MOESM11_ESM.xlsx-Figure_1-Figure_1e
Caption: of screening and bioinformatic procedures. b Gene expression analysis in Huh7 cells cultured in **1**  Dataset 1
Genes (6): HMGCR, LDLR, PCSK9, SC5D, SQLE, SREBF2

Column: 41467_2021_26787_MOESM4_ESM.xlsx-string_GO_0008202-node2; 41467_2021_26787_MOESM11_ESM.xlsx-Figure_1-Unnamed_16
Caption: of screening and bioinformatic procedures. b Gene expression analysis in Huh7 cells cultured in **1**  Dataset 1
Genes (7): CYP51A1, HMGCR, NPC1, PCSK9, SC5D, SQLE, SREBF2

Column: 41467_2021_26787_MOESM4_ESM.xlsx-string_GO_0031982-node1
Caption: of screening and bioinformatic procedures. b Gene expression analysis in Huh7 cells cultured in **1**  Dataset 1
Genes (9): F5, IGF1, LDLR, SPP1, SREBF2, STX12, STX3, STXBP1, SYT1

Column: 41467_2021_26787_MOESM4_ESM.xlsx-string_GO_0031982-node2
Caption: of screening and bioinformatic procedures. b Gene expression analysis in Huh7 cells cultured in **1**  Dataset 1
Genes (10): CD36, F5, IGF1, SHH, SLC17A7, SREBF2, STX3, STXBP1, SYT1, VPS41

Column: 41467_2021_26787_MOESM4_ESM.xlsx-string_GO_0044257-node1; 41467_2021_26787_MOESM11_ESM.xlsx-Figure_1-Unnamed_47
Caption: of screening and bioinformatic procedures. b Gene expression analysis in Huh7 cells cultured in **1**  Dataset 1
Genes (7): CD2AP, CISH, PRKN, PSMC5, PSMD4, PSMD7, UBD

Column: 41467_2021_26787_MOESM4_ESM.xlsx-string_GO_0044257-node2; 41467_2021_26787_MOESM11_ESM.xlsx-Figure_1-Unnamed_48
Caption: of screening and bioinformatic procedures. b Gene expression analysis in Huh7 cells cultured in **1**  Dataset 1
Genes (7): PRKN, PSMC4, PSMC5, PSMD4, PSMD7, SUMO4, UBOX5

Column: 41467_2021_26787_MOESM4_ESM.xlsx-string_GO_0016192-node1; 41467_2021_26787_MOESM11_ESM.xlsx-Figure_1-Unnamed_31
Caption: of screening and bioinformatic procedures. b Gene expression analysis in Huh7 cells cultured in **1**  Dataset 1
Genes (7): CPLX2, LDLR, LRP5, STX12, STX3, STXBP1, VPS41

Column: 41467_2021_26787_MOESM4_ESM.xlsx-string_GO_0016192-node2; 41467_2021_26787_MOESM11_ESM.xlsx-Figure_1-Unnamed_32
Caption: of screening and bioinformatic procedures. b Gene expression analysis in Huh7 cells cultured in **1**  Dataset 1
Genes (8): CD36, CPLX2, GOSR1, HOOK3, NPC1, STX3, STXBP1, VPS41

Column: 41467_2021_26787_MOESM4_ESM.xlsx-string_GO_0006357-node1
Caption: of screening and bioinformatic procedures. b Gene expression analysis in Huh7 cells cultured in **1**  Dataset 1
Genes (8): CDKN1C, IGF1, IL4, MAP3K1, PAX3, SREBF2, STAT6, TCEA2

Column: 41467_2021_26787_MOESM4_ESM.xlsx-string_GO_0006357-node2
Caption: of screening and bioinformatic procedures. b Gene expression analysis in Huh7 cells cultured in **1**  Dataset 1
Genes (6): IL2, IL4, MED15, SHH, TNFRSF1A, TTF1
